Source: Rummagene, which extracts columns of genes from supplementary tables. Genes are given as human symbols even where the study used another organism, and not in the table's order.

Genes (15): CAV1, EGFR, FN1, GNG11, IGFBP4, ITGAV, MMP3, PDGFC, PDGFRB, SNAI2, TMEM132A, VEGFA, VEGFB, VEGFC, WNT5A
Column: 432_2015_2074_MOESM1_ESM.docx-1-Table_S3_qRT-PCR_Data_for_Gene_Subset_reported_in_Figs_1-4
Caption: Supplementary material 1 (DOCX 24 kb)

Genes (21): AHNAK, BMP1, CDH2, COL1A2, COL3A1, COL5A2, FN1, GNG11, IGFBP4, ITGA5, ITGAV, MMP2, MMP3, SERPINE1, SNAI2, SPARC, TCF4, TMEFF1, TMEM132A, VCAN, VPS13A
Column: 432_2015_2074_MOESM1_ESM.docx-1-Unnamed_6
Caption: Supplementary material 1 (DOCX 24 kb)

Paper: PMC4751176
